Source: Rummagene, which extracts columns of genes from supplementary tables. Genes are given as human symbols even where the study used another organism, and not in the table's order.

Genes (13): PKM, AK4, GUK1, CSNK2A1, TGFBR2, EXOSC10, LRPPRC, NRBP1, TGFBR1, RIOK1, PIK3C3, ROR2, OXSR1
Column: main.nxml-Table_1-Gene_symbol

Paper: PMC11605321
